Paper: PMC12391687
Gene lists read by software from the paper's tables and supplementary files (Rummagene). Names were converted to human gene symbols, whatever the organism studied; row order is not kept.

Column: main.nxml-Table_2-Gene_name
Genes (5): FTO, GAPDH, IL6, METTL14, METTL3
